Source: Rummagene, which extracts columns of genes from supplementary tables. Genes are given as human symbols even where the study used another organism, and not in the table's order.

Genes (110): CSF1, PCDHGA6, CLSTN1, UBE2D3, SMAD3, EPHA2, PPIA, IFNAR2, TPT1, CD248, THBS2, PTPRK, NRDC, TNFRSF11B, EPHA8, GNAQ, EFNB1, RAC2, CDC42EP3, HBA1, F2RL2, CPPED1, PCDHB11, PCDHGB5, PRKAR1A, FBLN5, PCDHB8, C5, RAP1A, GFRA1, MARK2, RHOJ, HNRNPU, NECTIN1, PIK3IP1, NHERF2, PRKCE, DAB2, ADCY7, TTN, SEMA7A, PCDHGC5, SLIT2, CDC42EP2, APOC3, NRCAM, GNA11, SLC60A2, OLFML2B, MGRN1, RGMB, TYRO3, PLCD3, SLC39A10, NID2, ADAM17, NLGN2, EPHA4, THBS1, EPHB4, ERBB2, XRCC5, IL6ST, EPHB3, KIT, PCDHGA4, FRMD6, CD82, BOC, PTPRD, POSTN, TSPAN5, ERBB4, MERTK, FZD4, GPNMB, PCDHGA10, RAC1, EGFR, SFRP1, JAK1, MXRA8, PCDHGB7, NMT1, FLT1, PCDHGC3, EPHB2, AKR1B1, RAB23, VASN, TGFBR2, PDGFRA, NRP2, PCDHGB4, KANK1, OLFML2A, CXCL16, NHERF1, PCDHGB1, HTN1, AXL, FBLN1, SERPINE2, PTPRS, CRIM1, SLC39A6, APP, PLP2, FGFR1, EFNB2
Column: ppat.1010612.s005.xlsx-Table_S2A-Gene_Symbol
Caption: determine which human PM proteins showed altered levels during VACV infection (Fig 2A and **S2A–S2D Table**)  Plasma membrane proteins modulated during VACV infection.Related to Fig 2. (A-D) Human PM proteins (A/C) downregulated or (B/D) upregulated according to (A-B) ‘sensitive’ or (C-D) ‘stringent’ criteria. (E-F) DAVID functional enrichment analysis of proteins shown in (A) or (B), respectively, compared to all quantified human PM proteins.(XLSX)  Click here for additional data file

Genes (138): ALPL, CLCN5, HSPA5, CLCN3, LAMB2, HBEGF, SPTAN1, FURIN, SDC4, VIM, SIL1, LMBRD1, TMEM245, TNFRSF10D, TMEM87B, LYSMD3, ENPP2, COLEC12, TMEM179B, CALU, TMED1, MGAT1, TSPAN31, TM9SF3, TMEM184B, NRAS, MANF, SORT1, TMEM87A, CAP1, EREG, APOE, ERP44, NAALADL2, GLG1, ATP5PO, CNTNAP1, HYOU1, SLC2A10, RCC2, COL5A1, ENO1, CALR, DMKN, QSOX2, H4C1, ATP5F1B, HFE, SLC2A1, UBE2D3, PIK3CB, HMGB2, YARS1, FAM3C, CLN3, AKR1B1, LY75, TICAM2, MTCL2, CORO1B, PKM, FN1, IL1RN, OLFML3, RHOC, FRRS1, LAMP2, DNAJC3, SLC12A9, NAE1, TM9SF2, CAT, HM13, MDH2, MESD, MAN1B1, MYH10, NUCB2, LNPEP, TPT1, FAM234B, ARHGEF18, NMT1, NENF, MXRA7, LRPAP1, MIF, MAP2K1, FGB, S100A4, RAP2B, ENO3, RHOB, GSTP1, SORL1, SPTBN4, SDC2, ASPH, PROS1, LRP12, FABP3, ACAN, DNAJC5, TIMP3, MYH9, TSPAN3, NF2, LAMP1, P4HB, HINT1, NT5E, TMEM181, TGOLN2, TFRC, CPD, PLSCR3, CD68, PDIA4, PDIA3, TNFRSF12A, SLC2A6, IGF2R, NPC1, ERAP1, ARF5, C5orf15, P2RX4, ERP29, G6PD, GAPDH, CALD1, HLA-A, GPR108, VDAC1, SLC38A10, P3H1, TMEM219, PCYOX1
Column: ppat.1010612.s005.xlsx-Table_S2B-Gene_Symbol

Genes (52): PCDHB8, PIK3IP1, RAP1A, BOC, RAC1, EPHA2, PCDHGC5, CD82, EGFR, ERBB4, PCDHGB5, PCDHGA10, TGFBR2, SERPINE2, PCDHGB4, APOC3, CRIM1, THBS2, RAC2, TYRO3, EPHB3, GPNMB, EPHB2, NLGN2, MXRA8, FGFR1, IFNAR2, KIT, CD248, ADAM17, VASN, EFNB1, NID2, PCDHGA6, PCDHGB1, NHERF1, RAB23, PCDHB11, AXL, CXCL16, CSF1, PCDHGC3, TSPAN5, THBS1, IL6ST, PCDHGA4, RHOJ, NECTIN1, TNFRSF11B, CLSTN1, EFNB2, EPHB4
Column: ppat.1010612.s005.xlsx-Table_S2C-Gene_Symbol

Genes (69): APOE, TMED1, VIM, MGAT1, NPC1, CLCN3, SLC2A10, SLC2A1, SPTBN4, LYSMD3, LRPAP1, SLC12A9, CALD1, ARHGEF18, FGB, GLG1, TM9SF2, P3H1, IGF2R, LAMP1, MXRA7, CAP1, TMEM184B, FAM3C, MESD, TMEM87A, TNFRSF10D, HFE, CALU, ASPH, TIMP3, ERAP1, SDC2, MYH10, CD68, C5orf15, LAMP2, ERP44, SORT1, CALR, MYH9, LRP12, TICAM2, ENPP2, CPD, TSPAN31, TMEM181, HSPA5, TGOLN2, COLEC12, TNFRSF12A, GPR108, FRRS1, LNPEP, NAALADL2, OLFML3, TMEM219, HYOU1, QSOX2, TFRC, PCYOX1, SDC4, ATP5F1B, TMEM87B, DNAJC3, FAM234B, NUCB2, CLN3, PROS1
Column: ppat.1010612.s005.xlsx-Table_S2D-Gene_Symbol

Genes (76): NECTIN1, TNFRSF11B, PCDHB8, FBLN1, PCDHGB4, CSF1, NRP2, TYRO3, APOC3, GPNMB, CRIM1, PCDHB11, EPHA4, SLC39A10, PCDHGB7, THBS1, PIK3IP1, SLIT2, SLC39A6, IL6ST, PCDHGB1, POSTN, NRCAM, MXRA8, BOC, EPHA8, EPHB4, EFNB1, ERBB4, PCDHGC5, CLSTN1, ADAM17, JAK1, FLT1, CXCL16, NID2, EPHB2, VASN, PTPRS, PDGFRA, FZD4, OLFML2A, EPHA2, EFNB2, HTN1, NRDC, EPHB3, PCDHGA6, MERTK, SFRP1, FBLN5, GFRA1, PTPRK, OLFML2B, FGFR1, PCDHGA4, RGMB, ERBB2, TTN, APP, TGFBR2, AXL, SEMA7A, C5, PCDHGA10, SERPINE2, CD248, KIT, EGFR, NLGN2, PCDHGB5, PTPRD, IFNAR2, THBS2, F2RL2, PCDHGC3
Column: ppat.1010612.s005.xlsx-Table_S2E-Enrichment_Score_5_865031453405947

Genes (12): SIL1, HSPA5, ERP29, CALR, PDIA3, MAN1B1, DNAJC3, PDIA4, UBE2D3, HYOU1, P4HB, DNAJC5
Column: ppat.1010612.s005.xlsx-Table_S2F-Enrichment_Score_2_1022585053726757

Genes (6): EPHB3, APP, NECTIN1, IFNAR2, EPHB2, SLC39A10
Column: ppat.1010612.s007.xlsx-Table_S4A-Gene_Symbol
Caption: at 18 hpi, six (8.2%) showed a RR >1.5 (Fig 7A and 7B and **S4A Table**)  Systematic analysis of mechanism underlying protein modulation during VACV infection.Related to Figs 7 and S3. (A) Human PM proteins quantified in both repeats and on average >2-fold downregulated compared to 18 h mock, in combination with p-value <0.05 and RR >1.5. (B) Human PM proteins quantified in both repeats and on average >2-fold upregulated compared to 18 h mock, in combination with p-value <0.05 and RR <0.66. (C) Human PM proteins quantified in both repeats and on average >2-fold downregulated compared to 18 h mock, in combination with p-value <0.05 and >2-fold pSILAC turnover rate in 18 h [30]. P-values on the fold-change at 18 hpi was estimated using the method of significance A and corrected for multiple hypothesis testing [117].(XLSX)  Click here for additional data file

Genes (32): COL5A1, TSPAN31, FGB, QSOX2, GPR108, C5orf15, SLC12A9, TMEM87B, GLG1, LMBRD1, IGF2R, LNPEP, LRP12, TIMP3, CLCN3, CD68, TMEM184B, FAM234B, VIM, TMEM181, APOE, CLCN5, CLN3, LYSMD3, LAMP1, MGAT1, TM9SF2, SORT1, TMEM179B, TMEM87A, OLFML3, TGOLN2
Column: ppat.1010612.s007.xlsx-Table_S4B-Gene_Symbol

Genes (8): THBS2, PCDHGB4, CSF1, APP, SERPINE2, SEMA7A, TNFRSF11B, THBS1
Column: ppat.1010612.s007.xlsx-Table_S4C-Gene_Symbol_x

Genes (22): PTPRK, TNFRSF11B, KIT, FLT1, NRCAM, FGFR1, PCDHGA10, PCDHGA6, TYRO3, PCDHGC3, PTPRD, SEMA7A, PDGFRA, PCDHGB7, PTPRS, CD248, MXRA8, AXL, TTN, PCDHGB5, CLSTN1, NECTIN1
Column: ppat.1010612.s006.xlsx-Table_S3A-Gene_Symbol
Caption: showed InterPro domain annotations associated with NK/T cell ligands, which may influence immune recognition (**S3 Table**)  Discovery of putative immune ligands using InterPro domain annotation.Related to Fig 5. InterPro functional domain annotation of proteins (A) downregulated or (B) upregulated according to ‘sensitive’ criteria.(XLSX)  Click here for additional data file

Genes (6): HFE, COLEC12, TNFRSF10D, TNFRSF12A, LY75, COL5A1
Column: ppat.1010612.s006.xlsx-Table_S3B-Gene_Symbol

Genes (35): FBLN1, VASN, PCDHGC3, NRP2, EPHB4, NLGN2, FLT1, CRIM1, EFNB2, NID2, THBS1, CSF1, APP, HBA1, PCDHGB5, FBLN5, MXRA8, SFRP1, EPHB3, IL6ST, EPHA4, ERBB4, GPNMB, EPHB2, PCDHGC5, PCDHGA10, EFNB1, ERBB2, ADAM17, PDGFRA, CD248, EPHA2, POSTN, TSPAN5, THBS2
Column: ppat.1010612.s009.xlsx-Table_S6A-Gene_Symbol
Caption: compared to the average of mock samples were considered as up-/downregulated during HCMV infection (**S6 Table**)  Human PM protein regulation by VACV and HCMV.Related to Fig 9. (A/C) All human PM proteins (A) downregulated or (C) upregulated >2-fold by both VACV and HCMV [29] according to ‘sensitive’ criteria. (B/D) DAVID functional enrichment of proteins shown in (A) and (C), respectively, compared to all proteins quantified in both VACV and HCMV PMP screens.(XLSX)  Click here for additional data file

Genes (34): NID2, PCDHGC5, CSF1, EPHB2, NRP2, THBS2, THBS1, APP, PCDHGC3, VASN, NLGN2, FBLN5, PCDHGB5, SFRP1, IL6ST, MXRA8, GPNMB, EPHB3, CRIM1, EFNB2, ADAM17, TSPAN5, ERBB4, FBLN1, PCDHGA10, CD248, FLT1, PDGFRA, EFNB1, EPHB4, EPHA4, POSTN, EPHA2, ERBB2
Column: ppat.1010612.s009.xlsx-Table_S6B-Enrichment_Score_3_7355783823953796

Genes (46): CPD, PDIA4, NENF, TGOLN2, ERP29, MDH2, FAM234B, ERP44, MGAT1, P4HB, P3H1, SIL1, PDIA3, HM13, SLC38A10, CLN3, LAMB2, TM9SF3, ERAP1, LAMP2, HYOU1, ARHGEF18, SPTAN1, MYH9, ATP5F1B, DNAJC3, LRPAP1, TMEM87A, TMED1, MAN1B1, TICAM2, NUCB2, MYH10, CLCN3, ASPH, CALU, G6PD, TM9SF2, TMEM245, NPC1, CALR, PCYOX1, CD68, MANF, HSPA5, MESD
Column: ppat.1010612.s009.xlsx-Table_S6C-Gene_Symbol

Genes (15): CALR, MESD, SIL1, LRPAP1, ERP29, P4HB, PDIA3, CALU, HYOU1, DNAJC3, ERP44, P3H1, HSPA5, MAN1B1, PDIA4
Column: ppat.1010612.s009.xlsx-Table_S6D-Enrichment_Score_4_451726782529182

Genes (28): MXRA8, SLIT2, CDC42EP3, IL6ST, FRMD6, CSF1, PCDHGA6, NLGN2, PDGFRA, EPHB3, FGFR1, PCDHB8, PCDHGB4, PCDHGB5, OLFML2A, APP, CRIM1, TSPAN5, CD248, PCDHGA4, EPHA4, FLT1, AXL, EPHB2, PCDHGB7, THBS2, EPHB4, CLSTN1
Column: ppat.1010612.s008.xlsx-Table_S5A-Gene_Symbol
Caption: Within this group, about a third were downregulated in both studies (Fig 8A and **S5A and S5B Table**)  Comparison of protein expression at whole cell level and at the plasma membrane during VACV infection.Related to Fig 8. (A) Human PM proteins downregulated in both PMP and WCL experiments [9] using ‘sensitive’ criteria. (B) Human PM proteins downregulated in PMP but not WCL using ‘sensitive’ criteria. (C) DAVID functional enrichment analysis of proteins shown in (A), compared to all human PM proteins quantified in at least one replicate of PMP and WCL. (D) Human PM proteins upregulated in both PMP and WCL using ‘sensitive’ criteria. (E) Human PM proteins upregulated in PMP but not WCL using ‘sensitive’ criteria.(XLSX)  Click here for additional data file

Genes (69): PCDHGC3, NHERF1, NMT1, RGMB, NRDC, FBLN5, EFNB1, TPT1, IFNAR2, ERBB2, XRCC5, TNFRSF11B, POSTN, FBLN1, TTN, TGFBR2, PRKCE, PRKAR1A, JAK1, NID2, MERTK, MGRN1, SLC39A10, FZD4, ERBB4, RHOJ, CPPED1, KIT, MARK2, CD82, PLCD3, RAB23, RAC1, SFRP1, HNRNPU, HBA1, APOC3, PCDHGA10, VASN, AKR1B1, RAP1A, PCDHGC5, ADCY7, GNAQ, PTPRK, NHERF2, RAC2, GPNMB, SERPINE2, DAB2, SLC39A6, THBS1, SLC60A2, PLP2, SMAD3, C5, GNA11, EFNB2, KANK1, OLFML2B, PTPRS, UBE2D3, NRP2, PPIA, EGFR, CDC42EP2, SEMA7A, ADAM17, EPHA2
Column: ppat.1010612.s008.xlsx-Table_S5B-Gene_Symbol

Genes (26): PCDHGB5, CRIM1, FGFR1, OLFML2A, EPHB3, CD248, EPHA4, PCDHB8, AXL, PCDHGB7, PCDHGB4, APP, PCDHGA6, CLSTN1, EPHB4, PDGFRA, IL6ST, PCDHGA4, MXRA8, SLIT2, CSF1, FLT1, THBS2, NLGN2, TSPAN5, EPHB2
Column: ppat.1010612.s008.xlsx-Table_S5C-Enrichment_Score_7_370624344409132

Genes (127): ERP29, ARHGEF18, HM13, TIMP3, SLC12A9, CLCN3, CAP1, PDIA3, ATP5F1B, SORT1, MIF, MXRA7, TMEM87B, IGF2R, RHOB, LAMP1, LYSMD3, PLSCR3, S100A4, DNAJC5, LY75, FAM3C, TMEM87A, ARF5, HLA-A, TICAM2, HSPA5, CAT, VIM, CLCN5, YARS1, NAE1, CNTNAP1, NT5E, ERP44, CALR, QSOX2, SDC2, ALPL, TM9SF2, TGOLN2, SDC4, CORO1B, DNAJC3, GAPDH, GSTP1, PKM, AKR1B1, MAP2K1, NENF, ACAN, ERAP1, TMED1, COLEC12, HINT1, RCC2, TSPAN3, ASPH, TMEM181, TPT1, LAMB2, MGAT1, P4HB, CALU, NF2, RHOC, CALD1, TMEM245, PIK3CB, NAALADL2, MANF, P3H1, GPR108, TMEM184B, P2RX4, PCYOX1, SPTAN1, TMEM179B, SLC2A10, PDIA4, FAM234B, SPTBN4, MAN1B1, TFRC, LMBRD1, OLFML3, SLC38A10, TSPAN31, FABP3, MDH2, CPD, MTCL2, VDAC1, ENO3, MYH9, LRPAP1, MYH10, SORL1, NPC1, ATP5PO, FRRS1, HFE, TNFRSF12A, NRAS, LNPEP, GLG1, FURIN, HMGB2, ENPP2, SLC2A1, NMT1, H4C1, HYOU1, EREG, RAP2B, MESD, UBE2D3, C5orf15, COL5A1, FN1, SIL1, ENO1, G6PD, LRP12, LAMP2, NUCB2, TM9SF3
Column: ppat.1010612.s008.xlsx-Table_S5E-Gene_Symbol

Paper: PMC9307158
